Paper: PMC3229675
Source: Rummagene, which extracts columns of genes from supplementary tables. Genes are given as human symbols even where the study used another organism, and not in the table's order.

Column: ijan0034-e386.pdf-0-Unnamed_0; ijan0034-e386.nxml--Antibody
Caption: cells adjacent to the basement membrane. These specific proteins were detected using specific antibodies (**Table 1**)  Details of primary antisera used for immunohistochemistryBrdUDAZLDMRT1OCT4SMAVASA
Genes (5): DAZL, DDX4, DMRT1, POU5F1, SMN1
